Paper: PMC8617297
Source: Rummagene, which extracts columns of genes from supplementary tables. Genes are given as human symbols even where the study used another organism, and not in the table's order.

Column: 41467_2021_27245_MOESM4_ESM.xlsx-Top_RTN4-_DEGs-Top_differentially_expressed_genes_DEGs_between_RTN4-_injured_and_control_astrocyte_nuclei
Caption: a Schematic depicting ET-**1**  Supplementary Data 1
Genes (436): DCLK1 ITM2C KIRREL3 CIZ1 OSBPL6 COL20A1 ATP6AP2 RPL14 DST AQP4 GSAP BAALC SCGN MRPS6 CPVL FRMD3 ENGASE SYNE1 SKIC3 PARP11 LMNA FBXO2 PPM1K HNRNPH1 PARP9 LRCH1 SOBP LGALS3BP SPATS2L OPTN DTX3L REEP5 ACTN1 BATF2 NNT H2BC5 WDFY2 NUP93 TTC14 ATP1A2 ARFRP1 DLG5 TAP1 ARHGAP15 PHLPP1 RHBDD3 MET DHX57 CSDC2 CD74 GBP1 HRH1 S100A6 SLAIN1 LAMP2 FRMD4A DAD1 MAP1B SP110 ACTB PRRX1 TDRD7 SCN1B RPLP0 ANO10 RAD50 KYAT3 HSPH1 DHX58 PSMB9 UBE2L6 IGFBP7 MSANTD4 PLP1 OXR1 CD4 GRN HMOX1 ACSL5 NAMPT RARRES1 FYRD1 WAC ZNFX1 UBA7 ITM2B SLC22A4 PSMF1 NXF1 NRIP1 SHISA4 MAST2 SFXN5 CDH12 IGFBP2 DSTN SMTNL1 MYCBP2 CDC20B HERC6 PCM1 CASP4 C1QC M6PR ASAH1 ALK GAREM1 NCSTN EMC10 WLS OAS3 IRF1 SMAD1 SRPX2 ERP29 GRIA3 SUPT3H FNBP1 RSRP1 PARP14 ULK4 RPS16 STOM UBASH3B RPL35 GAP43 SP100 PARP10 SAT1 CNTNAP5 IFIH1 NMI CXCL10 CA2 MT3 DEGS1 NRGN BRI3 SLC39A8 NEBL TRIP6 SCD FIGN PPP2CB TRANK1 RIGI INTS10 RNASE1 STAT1 HSPA5 BCLAF1 ATP1A1 PRNP LMO2 FEZ2 BLCAP HPN ARRDC3 CCDC136 TLDC2 JARID2 UST PTPRN SLC25A28 TAB2 DTNA RFFL SPARCL1 CYP2J2 KIF5C SDC4 PSMD13 PFKP IL6ST TFEC ABCA1 RASAL1 TVP23A SCN2A STXBP5 GCLM ARHGEF3 SREBF1 SRSF5 VIM PTPRZ1 ADCY1 PSME3IP1 EPB41 TRIM69 PREPL LUC7L3 SCARB2 APLP1 OAS2 RHPN1 ADIRF DNAAF9 CFLAR CRYAB TKT TRIM25 ZC3HAV1 EML4 RAP1B SPCS1 CDC14A ZFYVE27 TRIM14 HACD3 GPAA1 GJB6 NFIA FAU MTCH1 MBNL1 SERPINH1 PRPF38B SHROOM3 DGKI UNC5C MARCKS KCNQ5 DLG1 SPP1 FGFR1 ACSL4 RPN2 SLC39A12 PEBP1 EPHA4 APBB1 PLSCR4 ITGB1 TRAK1 RAB24 RYR2 CABLES1 MACROH2A1 SCG3 MPV17 HSP90B1 NPNT ID1 GRAMD2B SEC61A1 MAP2 PIWIL4 MYO16 NAV3 FKBP2 PRKD1 PDE4B SAMD9L CALCA SRGAP1 BBX CIRBP COL11A1 RNF19A EPHA3 SEC24D SERPING1 ANKMY2 OCIAD1 LIPA CHL1 SOD2 GLIPR2 DDX5 PLSCR1 YWHAH CXCL14 MX1 PDIA6 RETREG1 NLRC5 SAMHD1 MACO1 DDR1 ADAR C18orf63 ANKS1B CD81 PPA1 PIP4P2 PDIA3 PTGES3 ARAP2 CAMK2G TGFB2 MX2 COP1 CLU CADM1 HMGN3 WARS1 EIF2AK2 TRAF5 SLC22A15 ARL6IP5 PCID2 DDX18 ERC2 EPSTI1 CHST1 CTSC ARF5 EME2 SAMD4A GLIS3 BCAN SNAP25 IFI6 MSI2 ATP2B4 RPS9 KIFC2 TAFA2 ABHD16A MERTK VPS36 YWHAB LGR4 HNRNPK GFAP USP16 GMDS XKR4 SELENOS SLC41A2 SORBS1 APC SLC1A3 DDX60 KAT2A TMEM59 ALDH1A1 RAB3GAP2 GOPC TNC SMIM29 RASEF IFIT1 TMX1 UGGT2 PAM KLF6 ALDH1L2 ENKUR C1QB CD44 CD63 UNC93B1 CRIM1 ANKIB1 LMO4 PARP12 KLHL40 JAK2 TUBA1B CPPED1 RPS3 SLC1A2 NDRG2 PPP3CA STK32C IFIT2 CDC42SE2 TRIO USP15 KCNJ16 RBCK1 THOC2 TOP1 LPP USP45 LGALS3 MSMO1 TMEM200A ANXA5 CACHD1 C1orf35 DCLK2 EIF4A1 ITGAV ANXA2 APOL6 PRMT2 EEF2 SARAF CD47 OLFM1 LAMC1 HERC5 LNPEP ANXA1 DYNC1I2 GRINA GRID2 IRAK2 KIF1B SLC8A1 PBX1 BEX2 SLC22A23 CETN3 GJA1 CD9 MANF FHAD1 HCN1 CANX CREM TRABD COL19A1 ARHGAP29 B2M SYNE2 TMBIM1 SLC7A11 SEMA6D MYRIP IFIT3 BTBD3 TWSG1 LRRC8C MOV10 DNM3 OSBPL3 RNF217 SYT1 SH3GLB2 SHC3 CALR CADM4

Column: 41467_2021_27245_MOESM4_ESM.xlsx-Top_RTN4_DEGs-Top_differentially_expressed_genes_DEGs_between_RTN4_injured_and_control_astrocyte_nuclei
Caption: a Schematic depicting ET-**1**  Supplementary Data 1
Genes (427): RHEB DDX5 NOD1 RASA2 GBP1 FGFR1 IFIT3 TAP1 TNFRSF12A POU5F1 ID2 MSI2 NRIP1 UNC5C SAMD9L LAMP2 PCGF5 PFKP TNFRSF1A ARHGAP18 RPRD1A APC ENGASE PDIA3 ENY2 RALGDS PCNX1 BATF2 FRMD4A RAB24 MACROH2A1 TFEC KIRREL3 DTX3L PLEKHA2 ARHGAP29 TLDC2 PARP9 SPTLC2 PAM MAST2 PDIA6 MEMO1 CRISPLD2 PHF11 LGALS3 STK17A DTNA SMAD3 ITGAV FEZ2 COL4A2 MTSS2 CYRIB VPS54 HSPH1 PPA1 ABCA1 KIF21A EPB41 HNRNPH1 ZNF76 HERC5 USP9X AQP4 LGI4 ACTN1 SYNE1 CD81 TBC1D1 RBM26 ITGB1 IRAK2 SAMD4A HERC6 CFLAR GNG2 WWTR1 NLRC5 MAP1B GSAP MX1 COL20A1 LYST NSD2 PTPRZ1 SRPX2 KYAT3 GLIPR2 MOV10 CD46 HELB PTGES3 RFFL SYT11 CAB39 HMOX1 SEC24D TMX1 UBE2L6 CABLES1 JARID2 XRN2 CD63 ARAP2 OAS2 CIITA YWHAG SEMA6D TTC14 C18orf63 CMTR1 CD44 NUP93 RSAD2 CDC14A SF1 ERP44 CSDC2 ARHGAP9 SERPINB9 TPP2 CHRDL1 RDX WARS1 NAMPT OPTN CHD1L SHROOM3 RIGI IGFBP7 U2SURP SRSF5 CRIM1 HACD3 ZDHHC14 MYO16 CRYAB DNAJB14 MSANTD4 TRIM54 KIZ EMP3 SERPINH1 GCLM BOD1L1 TRAFD1 ACSL4 VPS36 TXNL4A USP15 USP45 B2M DEF8 TMEM132A ANXA1 GFAP INPP5F PHLDB1 RASAL2 PDE7A PABPC1 KLF6 CIZ1 DLG5 ZMYND11 CALR SLC1A2 CASP4 OAS3 DDX60 SOBP PKM ARHGAP17 P2RY11 GJA1 MBD2 DDR1 SAMHD1 SPATS2L FAM120B ZFP36L1 GPBP1 RAP1B WAPL SMTNL1 RARRES1 RAB10 ITM2C RUBCN P3H4 CANX PTX3 RSRP1 EEA1 DHX58 WASHC4 TOP1 GLIS3 ANO10 LAMC1 SP100 GRINA SCG3 RAD50 COL11A1 GATM COP1 SOD2 ALK FRMD3 MPZL1 STXBP5 SORBS1 RASEF IFIT1 ETV6 KIF1B MYO9A TNC CD276 FGFR2 PPP2CB MRPS6 TWSG1 IFT25 TEX264 PARP10 FSTL5 LONRF1 BAALC CLEC2B ATXN7 ATL2 UBA3 LMNA UBAP2 ADAMTS1 FAU CTTNBP2NL DDOST TRIM14 SERPINA3 CCDC50 ANXA2 S100A6 CLTA FBXO2 CAMK2G IL6ST DCLK2 IDO1 OSBPL3 SAT1 EIF2AK2 FNDC3A TM9SF3 PRRX1 RASAL1 MT3 PBX1 TRABD SPATA1 ALDH1L2 SRGAP1 ANXA5 NEDD4L PPIB PSMB9 UGP2 ANKIB1 DST FKBP2 PARP12 VGLL4 MAPKBP1 DLG1 RHBDD3 HOPX EML4 THOC2 TRMT13 LUC7L3 IFT57 TAB2 ARRDC3 IFIH1 ADAR TRIO LCTL ADORA1 SMAD1 CDC42SE2 CAMK2D DPY19L3 NMI KPNB1 ANTXR2 ABHD16A SLC41A2 RNF217 VRK2 CD47 UBASH3B ICE2 WTAP POT1 GAREM1 ACTB FHAD1 PARP14 KDM3A GAP43 PHIP MET DYNC1I2 GPM6A CALU HM13 PSMD14 ABLIM1 PSME3IP1 PCM1 NXPE3 ATP13A3 IQGAP2 VIM IFI6 PLSCR4 SLC1A3 NRCAM N4BP1 SLC22A23 MARCKS CYP2J2 SERPING1 ASAH1 C6orf62 SQSTM1 SEC61A1 POU6F2 VCAN RIC8B MICU2 RETREG1 CD74 MYCBP2 JAK2 ID1 DEGS1 SPTAN1 HTR2B STAT3 GLS IFIT2 HMGN3 CXCL14 PLCB1 DHX57 RSU1 SPP1 DNAAF9 KLHL22 COL19A1 WLS ERAP1 CHL1 GMDS SP110 NFAT5 TDRD7 PCID2 TBCA DOCK6 ALCAM IGFBP2 PPP3CA ZNFX1 ITPKB KCNQ5 FADS3 ZC3HAV1 CCDC80 PRCP MYOF MSTO1 MMD2 MX2 CACHD1 RNF19A APOL6 HSP90B1 NFKBIA TRANK1 EPSTI1 ARHGAP15 SCARB2 ASCC3 BRCC3 PRMT2 HSPA5 PCDH17 IRF1 LRRC8C HGSNAT LIPA CD9 NAV2 LGALS3BP MERTK STAT1 PHLPP1 SLC4A5 ANO6 SFXN5 FAM120A CEP43 TRIM69 PSMF1 LMO4 ATP2B4 CLU TRIM9 TRIM44 CCNL1 OLFM2 SON
